Paper: PMC10152590
Source: Rummagene, which extracts columns of genes from supplementary tables. Genes are given as human symbols even where the study used another organism, and not in the table's order.

Column: 13075_2023_Article_3034.nxml--Symbol
Caption: The **2**  The 25 most upregulated genes in PsA lesional skin compared with healthy control skinLog2foldSPRR2CIL36ADEFB4ADEFB4BSPRR2FS100A7ACLEC3API3HSPD1P3CXCL8IGHV3-30TCN1LCE3AIL19SPRR2AKRT24CXCL6S100A12ADGRF1SERPINB4TNIP3S100A9SPRR3CXCL1
Genes (21): SPRR2F PI3 CLEC3A IL36A SPRR3 SPRR2A S100A7A CXCL8 DEFB4A ADGRF1 CXCL1 S100A12 IL19 CXCL6 DEFB4B TNIP3 SERPINB4 TCN1 KRT24 LCE3A S100A9
